Paper: PMC10206047 (part 2 of 6)
Gene lists read by software from the paper's tables and supplementary files (Rummagene). Names were converted to human gene symbols, whatever the organism studied; row order is not kept.

Column: Table5.XLSX-TCGA-blue
Caption: Click here for additional data file
Genes (1143): AACS ABCA10 ABCA3 ABCC3 ABCC6 ABO ACAD8 ACADSB ACBD7 ACLY ACOXL ACSL5 ACSM1 ACSM3 ACSS1 ACTB ACTG1 ACTL6A ACYP1 ADA ADCY9 ADHFE1 ADIPOR2 ADM ADRA2A AGMAT AGPAT5 AGR3 ALDH1B1 ALDH2 ALDH3A2 ALDH5A1 ALDH6A1 ALDOA ALOX15B ALPL AMT ANAPC7 ANKRD27 ANKRD29 ANKRD7 ANP32E APEX1 APLP2 APOBEC3B AQP3 AQP5 AQP7 ARHGAP11A ARHGEF17 ARHGEF2 ARL6IP1 ARL6IP6 ARL9 ARMCX4 ARPC1A ARPC3 ARRDC3 ARSD ARTN ASAH1 ASF1B ASNS ASPM ATAD2 ATF1 ATOH8 ATP11A ATP13A4 ATP1A1 ATP1B3 ATP6V0A1 ATP8A1 AURKA AURKB AUTS2 AXIN2 B3GALNT1 B3GNT5 B4GALT6 BARD1 BCL2L10 BFAR BIRC5 BKGD BLM BMAL2 BMP3 BNIPL BRCA1 BRCA2 BRD9 BRI3BP BRIP1 BRMS1L BTBD9 BTG2 BUB1 BUB1B C17orf58 C18orf54 C1QL1 C1QL4 C1orf116 C1orf198 C1orf21 C1orf210 C1orf74 C3 C4BPA C5orf34 C8orf34 C9orf152 C9orf40 CA3 CABLES1 CACNA1D CACNA2D2 CACYBP CAD CADPS2 CALCOCO1 CALU CAMK2D CAMK2N2 CAPN2 CAPN3 CAT CBS CBX1 CBX2 CBX7 CCDC15 CCDC34 CCDC43 CCL26 CCNA2 CCNB1 CCNB2 CCNE1 CCNE2 CCNF CCNJ CCPG1 CCT2 CCT3 CCT4 CCT5 CCT6A CCT7 CD55 CD59 CDC20 CDC25A CDC25C CDC5L CDC6 CDC7 CDCA2 CDCA3 CDCA4 CDCA5 CDCA7 CDCA8 CDH18 CDH24 CDIN1 CDK2 CDK5R1 CDK8 CDKAL1 CDKL2 CDKN2C CDKN3 CDS1 CDT1 CEACAM6 CEBPG CELSR3 CENPA CENPE CENPF CENPH CENPI CENPM CENPO CEP152 CEP250 CEP55 CEP72 CEP76 CFI CFTR CGNL1 CHAC2 CHAD CHAF1A CHAF1B CHCHD2 CHCHD3 CHD7 CHD9 CHEK1 CHEK2 CHIA CHRNA5 CIB2 CIRBP CISH CITED2 CKAP2 CKAP4 CKAP5 CKS1B CKS2 CLDN2 CLGN CLIC6 CLPB CLSPN CLTCL1 CLU CMAS CNIH2 CNOT8 COCH COL21A1 COL4A3 COL4A4 COMMD2 COMMD8 COXFA4L3 CPAMD8 CPAP CPT1C CRY2 CRYM CSE1L CSRP2 CST5 CSTF2 CTDSPL CTSE CTSH CYB5A CYBRD1 CYCS CYFIP2 CYP4B1 CYP4V2 CYP4X1 CYP4Z1 DAAM2 DAPK1 DAPK2 DARS2 DBF4 DBF4B DBN1 DCK DCLRE1A DCLRE1B DCUN1D5 DDAH1 DDN DDX10 DDX21 DEK DENND1A DEPDC1 DEPDC1B DERA DHFR DIAPH3 DISP1 DKC1 DLC1 DLD DLL3 DLX6 DMC1 DNAJA1 DNAJC10 DNAJC6 DNAJC9 DNMT1 DNMT3B DOK4 DONSON DPF1 DPM1 DPP4 DPYSL2 DSC2 DSP DTL DTYMK DUS4L DUSP1 DUSP14 E2F1 E2F2 E2F3 E2F7 E2F8 ECE2 ECHDC1 ECHDC2 ECT2 EDA2R EEF1E1 EGLN3 EGR1 EHBP1 EIF2S1 EIF2S2 EIF4EBP1 EIF5A2 EIF5B ELOVL4 ELOVL6 ELOVL7 EME1 EMP2 ENC1 ENO1 ENPP4 ENPP5 ENTPD3 EPB41L4A EPDR1 EPHA4 EPHX1 EPHX2 EPS8 ERBB4 ERGIC2 ERH ERN2 ESCO2 ESPL1 EXO1 EXOSC2 EXOSC3 EZH2 FADS1 FADS2 FAM111B FAM24B FAM8A1 FANCA FANCB FANCC FANCD2 FANCG FASTKD2 FASTKD4 FBXO5 FEN1 FERRY3 FGF12 FGFR2 FGFR3 FIGN FIGNL1 FIRRM FKBP10 FKBP4 FLRT3 FMO4 FMO5 FOLR1 FOS FOSL1 FOXA2 FOXD3 FOXM1 FRMD5 FRY FSD1 FUCA1 FUCA2 FYCO1 FYTTD1 GABRQ GAL GALNT10 GALNT11 GANAB GANC GAPDH GAS2L3 GCLC GCLM GFRA1 GGH GGT6 GJB1 GLDC GLMN GMNN GMPS GNA14 GNG4 GNG7 GNL3 GNPNAT1 GOLPH3L GOLT1B GPC2 GPC4 GPD1L GPI GPR158 GPR160 GPR19 GPR37L1 GPR63 GPRASP1 GPRC5A GPSM2 GRIN2D GRPEL1 GSTCD GTF2H3 GTF2IRD2 GTF3C4 GTPBP4 GTPBP8 GTSE1 HABP2 HAS3 HAT1 HDAC2 HDGF HELLS HIP1 HLF HMGA1 HMGA2 HMGN3 HMMR HNMT HOMER1 HOXA1 HOXA11 HOXD1 HOXD11 HOXD13 HPGD HPRT1 HPS3 HSD17B4 HSD17B6 HSDL2 HSF2 HSF2BP HSP90AA1 HSP90AB1 HSPD1 HSPE1 HTR1D HYLS1 ID4 IFRD1 IFT57 IGF2BP1 IGF2BP2 IGF2BP3 IGSF9B IL12RB2 IL17RD IL1R2 IL23A IL6R ILF2 INA INCENP INHBE IPMK IPPK IQGAP3 IRX1 IRX2 IRX3 IRX5 ISL2 ITGA10 ITGA9 ITGB3BP ITGB6 ITM2B IVD JARID2 KCNJ15 KCNK5 KCNQ1 KIAA0319L KIAA0513 KIAA1671 KIF11 KIF13A KIF14 KIF15 KIF18A KIF1A KIF20A KIF23 KIF24 KIF2C KIF3C KIF4A KIFC1 KLF15 KLHDC1 KLHDC7A KLHL20 KLHL7 KNTC1 KPNA2 KREMEN2 L2HGDH LAMP3 LANCL2 LDAF1 LDHA LDLRAD2 LETM1 LHFPL3 LHX2 LIMD1 LIN28B LIN9 LMBRD1 LMNB1 LMNB2 LMO3 LMO7 LNX2 LRIG1 LRP12 LRP2BP LRP8 LRRC31 LRRC36 LRRC42 LRRC59 LRRK2 LSG1 LSM11 LSM12 LSM5 LSM6 LTA4H LTV1 LYAR LYPD3 MAD2L1 MAGI1 MAOA MAP6D1 MAPK10 MARCKSL1 MARS2 MAST1 MASTL MBIP MCM10 MCM2 MCM3 MCM4 MCM5 MCM6 MCM7 MCM8 MDC1 MEGF9 MELK MEST METTL5 MGAT5B MGLL MINPP1 MIX23 MKI67 MLLT11 MLPH MLYCD MMD MMP28 MND1 MOAP1 MOCOS MPHOSPH9 MPP2 MR1 MRPL1 MRPL13 MRPL15 MRPL19 MRPL47 MRPS17 MRPS25 MRPS30 MRPS35 MSH2 MSH6 MSI1 MT1G MT1H MTBP MTHFD1 MTHFD1L MTHFD2 MTNAP1 MTUS1 MUC1 MYBL2 MYBPHL MYLIP MYO5C NAPSA NASP NCALD NCAPG2 NDUFB5 NDUFS1 NEDD9 NEIL1 NEIL3 NEK2 NETO2 NFIX NICN1 NIP7 NISCH NLN NMD3 NOD1 NOLC1 NOPCHAP1 NOSTRIN NPC2 NR3C2 NRIP2 NRM NT5DC3 NTN4 NUDCD1 NUDT1 NUDT15 NUDT16 NUDT19 NUF2 NUP107 NUP153 NUP155 NUP205 NUP210 NUP35 NUP37 NUP54 NUSAP1 NXPH4 OCLN OIP5 OPHN1 OR2B6 OTUB2 PA2G4 PACSIN1 PAICS PAK1IP1 PAM PANX1 PAQR3 PARP2 PBK PBXIP1 PCCB PCDH20 PCNA PDCD10 PDCD5 PDCL3 PDIA4 PDK3 PDSS1 PER1 PER3 PFDN4 PFKFB4 PFKP PFN2 PGAM1 PGAM5 PGBD1 PGC PGK1 PGM2 PHACTR1 PHF19 PHGDH PHKB PHYHD1 PIF1 PIGR PIGW PIGX PITPNM3 PKMYT1 PKP2 PLA2G10 PLA2G1B PLA2G4F PLAC1 PLCH1 PLEK2 PLK1 PLK4 PLOD2 PLXNA2 PMAIP1 PNMA1 PNMA2 PNPT1 POLA1 POLA2 POLD2 POLE POLE2 POLQ POLR1A POLR1F POLR1G POLR2H POLR2K POLR3F POLR3G POP1 POPDC1 POPDC3 PPAT PPFIBP2 PPIA PPIF PPIL1 PPME1 PPP1R12B PPP1R13B PPP1R1B PPP1R3G PPP2R5A PPT2 PRAME PRC1 PRDM16 PRDX3 PRICKLE2 PRIM1 PRKAB1 PRKCE PRKDC PRMT5 PRMT8 PRODH PRPF19 PRPS1 PRR11 PRRT1 PRTFDC1 PSAT1 PSMA6 PSMA7 PSMC3IP PSMD11 PSMD14 PSMD2 PSMD7 PSPH PSRC1 PTDSS1 PTGES3 PTMA PTPN13 PTPRE PTPRM PTPRU PTTG1 PUS7 PXMP4 PYGL QRSL1 RAB27A RAB3B RAB3IP RAB4A RACGAP1 RAD21 RAD51 RAD51AP1 RAD54B RAD54L RAE1 RALGPS1 RAN RANBP1 RASGRF1 RBBP7 RBBP8 RBL1 RBL2 RBM5 RBM6 RBMS2 RBMS3 RBPMS RCC1 RCC2 RCOR2 RDM1 RECQL RECQL4 REEP2 REPS2 RFC2 RFC3 RFC4 RFC5 RFWD3 RGN RGS20 RHBG RHEB RHEBL1 RHOBTB2 RHPN2 RIC3 RIMS2 RLIG1 RMI1 RNASE1 RNASEH2A RNASEL RNF157 RNF180 RNF2 RORC ROS1 RPA3 RPL39L RPS21 RPS27L RPS6KA2 RRM1 RRM2 RRM2B RSRC1 RTN4RL1 RTTN RUVBL1 SAAL1 SACK1A SACK1F SAP30 SASS6 SATB1 SAXO6 SCGB3A1 SCGB3A2 SCN1A SCNN1B SCNN1G SCP2 SCTR SEC61G SEH1L SELENBP1 SEMA3A SEMA4A SENP2 SERPINB5 SESN3 SET SFTPA1 SFTPA2 SFTPB SFTPD SFXN1 SH2D5 SH3BGRL2 SHCBP1 SHE SHH SHMT2 SHOX2 SHROOM4 SIAE SIAH2 SKI SKP2 SLBP SLC12A8 SLC15A2 SLC16A1 SLC16A11 SLC20A1 SLC22A3 SLC25A13 SLC25A15 SLC25A21 SLC25A27 SLC25A40 SLC26A5 SLC26A9 SLC2A1 SLC34A2 SLC35A1 SLC35E3 SLC38A1 SLC39A14 SLC3A2 SLC41A1 SLC44A4 SLC4A4 SLC5A6 SLC5A9 SLC6A15 SLC7A1 SLC7A5 SLPI SMARCA2 SMC2 SMC3 SMC4 SMS SNAPC1 SNED1 SNRPD1 SNRPE SNRPF SNX25 SNX30 SNX6 SORBS2 SORCS2 SP6 SPATA6 SPATS2 SPC24 SPC25 SPINK5 SPMIP8 SPRY2 SPRY4 SPTLC3 SRGAP1 SRPK1 SSBP2 SSRP1 SSTR2 SSX2IP ST3GAL5 ST3GAL6 STARD3NL STAT6 STC1 STC2 STEAP1 STEAP4 STIL STIP1 STK32A STMN1 STOM STOML2 STRAP STXBP1 STYK1 SULT1C2 SUMO2 SUSD2 SUSD4 SUV39H1 SUV39H2 SV2A SYNE1 SYNGR4 SYNJ2 SYT1 TACC3 TAF1A TAF2 TAF9 TATDN1 TBC1D7 TBPL1 TCEA3 TCF19 TCP1 TDP1 TDRD10 TEAD4 TERT TEX15 TFDP1 TFR2 TFRC TIMM8A TIMM9 TK1 TK2 TMBIM4 TMEM106C TMEM117 TMEM125 TMEM132A TMEM14A TMEM14B TMEM185B TMEM38B TMEM41A TMEM43 TMEM50B TMEM63A TMEM69 TMEM87A TMEM98 TMLHE TMPO TMPRSS2 TMSB10 TNFSF15 TNNT1 TNS1 TOB1 TOMM40 TOP2A TOPBP1 TPI1 TPPP TPT1 TPX2 TRAIP TRIB3 TRIM37 TRIM59 TRIP13 TROAP TSC22D1 TSC22D3 TSPAN3 TTC19 TTC5 TTF2 TTK TTLL4 TUBB TUBB3 TUBD1 TXNDC11 TXNDC9 TXNIP TXNRD1 TYMS UBA2 UBAP2 UBE2C UBE2S UBE2T UBL3 UCHL1 UCHL3 UCK2 UHRF1 UMPS UNC13B UNG UPF3B USP1 USP14 USP54 UTP15 VAMP2 VANGL1 VBP1 VDAC3 VIPR1 VRK1 VRK2 VSIG2 VWA2 WASF1 WDHD1 WDR12 WDR3 WDR43 WDR53 WDR62 WDR76 WNK3 WSB2 WWC3 XPC XPO5 XPOT XRCC2 XRCC5 XYLB YARS2 YBX1 YBX2 YEATS2 YEATS4 YKT6 YWHAG ZBTB16 ZBTB35 ZBTB39 ZC3H8 ZDHHC7 ZFP2 ZFP36 ZFP36L1 ZMAT1 ZNF239 ZNF318 ZNF367 ZNF44 ZNF441 ZNF525 ZNF540 ZNF552 ZNF608 ZNF639 ZNF69 ZNF695 ZNF704 ZNF93 ZRANB1 ZWILCH ZWINT ZYG11A

Column: Table5.XLSX-TCGA-green
Caption: Click here for additional data file
Genes (359): ABI3 ACP2 ACP5 ADAM8 ADPRH AGRP AIF1 ALOX5 ALOX5AP ANXA6 APOC1 APOC2 APOE APOL4 AQP9 ARHGAP22 ARHGDIB ARID5A ARL11 ARRB2 ASGR1 ATP6V0D2 BCL2A1 BIRC7 BST1 C1QA C1QB C1QC C1R C1S C1orf162 C1orf54 C5AR1 CAMK1 CAMK1G CAPG CARD9 CASP1 CASP5 CBFA2T3 CCDC69 CCL17 CCL18 CCL2 CCL22 CCL23 CCL3 CCL7 CCL8 CCR6 CCRL2 CD14 CD1A CD1B CD1C CD1D CD1E CD207 CD300A CD300C CD300E CD300LB CD300LF CD33 CD37 CD4 CD40 CD52 CD68 CD72 CD74 CD82 CD83 CDH20 CDX1 CEACAM21 CEACAM4 CFD CIITA CLEC10A CLEC12A CLEC4F CLEC5A CMTM3 CMTM7 COTL1 CRYBB1 CSF1 CSF1R CSF2 CSF2RA CSTA CTSB CX3CR1 DDO DNAJC5B DNASE2B DOK2 DOK3 DPEP2 EGR2 EMILIN2 EMP3 EVL FABP3 FBP1 FCER1A FCER1G FCGBP FCGR1A FCN1 FGD2 FGR FLT3LG FMNL1 FNBP1L FOLR2 FPR1 FRMD4A FTL FXYD5 GAL3ST4 GAN GBGT1 GHRL GM2A GMCL1 GMFG GMIP GNA15 GNAI2 GNG10 GNGT2 GPBAR1 GPR132 GPR68 GPR84 GPSM3 GSTO1 GYPC HAAO HAMP HCK HCST HIVEP3 HK3 HLA-DMA HLA-DMB HLA-DOA HLA-DOB HLA-DPA1 HLA-DPB1 HLA-DQA1 HLA-DQB1 HLA-DQB2 HLA-DRA HLA-DRB1 HLA-DRB5 HMOX1 HOOK1 HS3ST2 HTRA4 ICAM2 IFI30 IGSF21 IKBKE IL1B IL1RN IL22RA2 IL27RA IL32 IL3RA IL4I1 IRF5 ITGAM ITGAX ITGB2 KCNAB2 KCNJ5 KCNK13 KCNMB1 KEL KMO LAIR1 LAT2 LILRA5 LILRA6 LILRB1 LILRB2 LILRB3 LILRB4 LILRB5 LIMD2 LOXL3 LRRC25 LRRK1 LSP1 LST1 LY86 LY96 LYL1 LYSMD2 MAN1C1 MAN2B1 MAP3K14 MAPKAPK3 MARCO MATK MEFV METRNL MFNG MGAT1 MICAL1 MICB MMP19 MMP9 MPP1 MRAS MRPL42 MSI2 MYBPC2 MYD88 MYO1F MYO1G MYO9B NAALADL1 NAGA NCF1 NCF4 NFAM1 NFATC1 NFKBIE NLRP1 NR1H3 NTAN1 OLR1 OSCAR OSM OXER1 PAPLN PARVB PARVG PAWR PDE1B PIK3R5 PILRA PKD2L1 PLA2G4C PLAUR PLB1 PLCB2 PLD4 PLEKHO1 PLTP PML POPDC2 PPM1M PPP2R2B PRAM1 PRCP PSAP PSMB10 PTAFR PTBP2 PTGDS PTGS1 PTK2B PTPN6 PTPRO PVALB PYCARD RAB32 RAB33A RAB42 RASGRP2 RASSF4 RASSF5 RENBP RETN RGS10 RGS19 RHOG RIN3 RIPK3 RNF130 RNF166 RRAD RTN1 S100B SCARF1 SDC3 SECTM1 SELPLG SEMA7A SERPING1 SH3BGRL3 SIGLEC10 SIGLEC5 SIGLEC7 SIGLEC9 SIRPB1 SLAMF8 SLC11A1 SLC15A3 SLC25A19 SLC29A3 SLC2A5 SLC2A6 SLC2A9 SLC31A2 SLC37A2 SLC6A12 SLC7A7 SNAI3 SNCA SOCS1 SPI1 SPOCK2 SRP9 ST3GAL2 STAB1 STAC STAC3 STAT5A STX11 TAPBPL TBXAS1 TCN2 TGFB1 TIPE2 TMEM176B TMEM26 TMEM37 TMEM51 TMEM86A TNF TNFAIP2 TNFRSF14 TNFRSF8 TNFSF12 TNIP1 TNNI2 TPP1 TREM2 TRPM2 TRPV2 TSPAN32 TSPAN33 TYROBP UAP1L1 UCHL5 UNC13D VASH1 VAV1 VENTX WAS ZBED2 ZMYND15 ZYX

Column: Table5.XLSX-TCGA-magenta
Caption: Click here for additional data file
Genes (128): AFF1 AFF4 AHNAK AKAP13 AKAP9 ALMS1 ANKRD12 ANKRD26 ARHGEF12 ASH1L ATM ATRX B3GALNT2 BAZ2B BDP1 BIRC6 BLTP1 BRD10 BRWD3 CANX CAST CEP192 CEP290 CHD1 CHD2 CHD6 CLTC CREBBP CSNK1A1 CUL5 DCP2 DDX6 DENND4C DMXL1 DOCK9 DYNC1H1 EXPH5 FEM1C FER G3BP1 GATAD2B GCC2 GNL3L GOLGA4 GOLGB1 GTF2I HERC1 HIVEP1 HUWE1 IPO7 IQGAP1 KIAA0232 KIF1B KIF5B KLHL11 KLHL15 KRT10 LNPEP LRBA LRP6 MACF1 MAN2A1 MDN1 MFAP3 MIB1 MPDZ MTX3 MYCBP2 MYO9A NBEAL1 NCOR1 NDUFB1 NF1 NFAT5 NPAT NUFIP2 PANK3 PHF3 PHIP PIK3C2A PIK3R4 PJA2 PTPN14 PURA RANBP2 RAPH1 RASA1 RBM12B REST REV3L RIF1 RNF169 ROCK1 ROCK2 SETX SLK SMAD5 SMCHD1 SMG1 SOS1 SPTBN1 SRFBP1 STX8 SYNE2 TANC1 TAOK1 THOC2 TJP1 TOP2B TP53BP1 TRIP11 TRRAP UBE4A USP34 USP37 USP47 UTRN VPS13A VPS13B VPS13C VPS13D WNK1 YES1 YTHDC2 ZBTB44 ZNF236 ZNF417 ZNF609

Column: Table5.XLSX-TCGA-pink
Caption: Click here for additional data file
Genes (204): ABCA13 ACSBG1 ADH7 AGBL2 AK7 AKAP14 ALOX15 ANKFN1 ANKK1 ANKRD45 APOBEC4 ARMC2 ASTN2 ATP12A C11orf16 C1orf87 C22orf15 C6 C6orf118 CACNG6 CAPS CAPSL CCDC17 CCDC33 CCDC40 CCDC60 CCNA1 CD164L2 CETN2 CFAP107 CFAP141 CHST9 CIMIP1 CLCA2 CLDN1 CLDN16 CLXN CNGA4 CRISP2 CXCL6 CYP2A13 CYP2F1 DLEC1 DNAAF11 DNAH1 DNAH10 DNAH3 DNAH5 DNAH7 DNAH9 DNAI1 DNAI2 DNAI3 DNAI4 DNAI7 DNAJA4 DNALI1 DRC10 DRC2 DRC9 DUSP18 DUSP19 DYNC2H1 DYNLRB2 DYNLT5 DZIP1L DZIP3 EFHB EFHC1 EFHC2 EYA1 FABP6 FAM3D FANK1 FBXO15 FBXO36 FOXJ1 FSIP1 GABRP GAS2L2 GBP6 GPR162 GRIN3B GSTA1 GSTA2 GSTA3 HS3ST6 HYDIN IFT172 IFT88 IL5RA IQCK KCNE1 KCNH3 KCNJ16 KCNRG KIF19 KRT23 KRT5 LARP6 LDLRAD1 LRRC18 LRRC23 LRRC34 LRRC4 LRRC43 LRRC46 LRRC49 LRRIQ1 LTF LZTFL1 MAK MAP1A MAP6 MAPK15 MDH1B MLF1 MMP10 MNS1 MORN2 MORN3 MYCBPAP NEK10 NEK11 NEK5 NGFR NME5 ODAD2 ODAD4 OMG OSBPL6 OXTR PACRG PAX1 PDZD4 PGBDF PIERCE1 PIP PLAC8 PPIL6 PROM1 PRPH PRSS12 PTPRT PZP RAB36 RBM24 RFX2 RFX3 RGS22 RIBC1 RIBC2 ROPN1L RPGR RYR3 SCGB1A1 SCGB2A1 SEC14L3 SERPINB11 SERPINB3 SERPINI2 SLC22A4 SLC23A1 SPA17 SPAG17 SPAG6 SPAG8 SPATA18 SPATA4 SPATS1 SPMIP6 SRD5A2 SRGAP3 ST6GALNAC2 STK33 STOML3 STOX1 TEKT1 TEKT2 TEKT3 TEX9 TGM3 THAP10 TMEM67 TNNT3 TP73 TRPV4 TSGA10 TSNAXIP1 TSPAN1 TSPAN19 TTC12 TTC21A TTLL10 TTLL6 TUB USP2 WDR19 WDR49 WFDC6 ZMYND10 ZMYND12 ZNF440 ZNF474

Column: Table5.XLSX-TCGA-purple
Caption: Click here for additional data file
Genes (111): ACE ACVRL1 ADAMTS1 ADAMTSL3 ADCY4 ARHGEF15 ATP1B2 BCL6B CA4 CALCRL CAV1 CD248 CD34 CDH5 CETP CLDN5 CLEC14A CLEC3B CORO2B COX4I2 COX7A1 CSPG4 CYGB CYYR1 DKK2 DLL4 DYSF EDNRB EGFL6 EMCN ENG EPAS1 ERG ESAM FAM43A FCN3 FEZ1 FGD5 FHL5 FLT1 FLT4 FOXF1 FXYD6 GJA4 GPR4 GRK5 HEYL HIC1 HIGD1B HSPA12B HSPB2 ID3 JAM2 KCNK3 KLF2 LAMC3 LDB2 LIMS2 LMO2 LRRC32 LZTS1 MCAM MMRN1 MMRN2 MYADM MYCT1 NDST1 NES NOTCH1 NOTCH4 NPR1 OLFML2A PALMD PCDH12 PCDH17 PCDHGB7 PDE2A PDGFB PEAR1 PECAM1 PLVAP PODXL PRX PTGIR PTPRB RAMP2 RAMP3 RASIP1 RASL12 REM1 RGS5 RHOJ RNF122 ROBO4 SELP SEMA3G SEMA6B SH2D3C SHANK3 SIDT2 SOX17 SOX18 SOX7 STARD8 TBX3 TCEAL7 TEK THBD TIE1 TSPAN18 VWF

Column: Table5.XLSX-TCGA-red; Table5.XLSX-Intersection_of_the_three_modul-TCGA_Red
Caption: Click here for additional data file
Genes (285): ABCA6 ABCA9 ADAM19 AMPD3 ANKRD44 AOAH AP1S2 APBB1IP APOL6 ARHGAP18 ARHGAP25 ARHGAP30 ARHGEF6 ARL6IP5 ARSB ATP10D ATP6V1B2 ATP8B4 AXL BIN2 BIRC3 BMP2K BTK C1orf56 C2orf15 C3AR1 CARD8 CCL13 CCND2 CCR1 CCR2 CD163 CD180 CD200R1 CD209 CD226 CD274 CD44 CD53 CD80 CD84 CD86 CERKL CHRNA6 CLEC2B CLEC2D CLEC4A CLEC4C CLEC4D CLEC4E CLEC4G CLEC7A CMKLR1 COLEC12 CORO1C CPVL CR1 CREBL2 CSF2RB CTSC CTSO CTSS CXCR4 CYBB CYP1B1 CYSLTR1 CYSLTR2 DAB2 DAPP1 DOCK10 DOCK11 DOCK2 DOCK8 DPYD DTX3L ENPP2 EPB41L2 EPB41L3 ETS1 EVI2A EVI2B F13A1 FAM78A FAS FCGR2A FCGR2B FCGR3A FGD3 FGL2 FLI1 FMNL3 FNBP1 FYN GAB3 GIMAP1 GIMAP2 GIMAP4 GIMAP6 GIMAP7 GIMAP8 GLIPR1 GNB4 GNG2 GPNMB GPR137B GPR141 GPR155 GPR34 GPR65 GPR82 GRIN3A HAVCR2 HCLS1 HRH2 HSD11B1 ICA1 IFI16 IFIH1 IFIT2 IFIT3 IFNAR2 IFNGR1 IGSF6 IL10 IL10RA IL15 IL18R1 IL2RA IL7 IL7R INPP5D IQGAP2 IRF8 ITGA4 ITGAL JAK2 JAZF1 KBTBD8 KCNA3 KCNMA1 KCTD12 KIAA1549 KLHL6 LACTB LAP3 LAPTM5 LCP1 LCP2 LHFPL2 LILRA4 LIPA LITAF LPXN LRRC8C LXN LY75 LYZ MAF MAFB MAN1A1 MDFIC MEF2C MFSD1 MITF MNDA MPEG1 MRC1 MS4A4A MS4A6A MS4A7 MSR1 MTA3 MYO5A NCF2 NFATC2 NLRP3 NPL OGFRL1 OSTF1 OSTM1 OVOL2 P2RX7 P2RY12 P2RY13 P2RY14 PARP14 PARP9 PDCD1LG2 PDE4B PIK3AP1 PIK3CG PLA2G7 PLCL2 PLEK PLEKHA2 PLSCR1 PLXNC1 PPP1R16B PRDM1 PREX1 PRKCH PRNP PTGER4 PTPN22 PTPRC PTPRJ PXK RAB30 RAB8B RARRES1 RASA3 RASGEF1B RASGRP1 RASGRP3 RASSF2 RCBTB2 RCSD1 RGL1 RGS1 RGS13 RGS18 RNASE6 SAMD9 SAMD9L SAMHD1 SAMSN1 SDCBP SERPINB9 SGTB SH3BGRL SIGLEC6 SIGLEC8 SLA SLC1A3 SLC36A1 SLC8A1 SLC9A9 SLCO2B1 SNX10 SOD2 SP100 SPIRE2 SPN SRGN ST8SIA4 STAT4 STK10 SUCNR1 SYK SYT11 TAGAP TASL TBC1D2B TBC1D4 TBC1D9 TDO2 TDRD6 TFEC TGFBI TGM2 TIAM1 TIMD4 TLR1 TLR2 TLR4 TLR7 TLR8 TM6SF1 TMEM106A TNFAIP3 TNFAIP8 TNFRSF1B TNFSF13B TNFSF8 TNS3 TPK1 TRIM14 TRIM22 UBE2J1 VIM VNN2 VSIG4 WIPF1 XAF1 XCR1

Column: Table5.XLSX-TCGA-tan
Caption: Click here for additional data file
Genes (102): A2M ABCA8 ABI3BP ADAMTS8 ADAMTSL2 ADH1B ADRB2 AGER ANGPT1 AOC3 AQP4 ART4 ASPA ATP1A2 BCHE BTNL9 C14orf132 C1QTNF7 C7 CASQ2 CD300LG CDO1 CLDN18 CLIC5 CMA1 CPA3 CTSG DES DNASE1L3 DUOX1 ELN FABP4 FAM107A FAT4 FBLN5 FHL1 FMO2 FMO3 FOXF2 FRZB FXYD1 GAS6 GATA5 GHR GRIA1 GSTM5 HGF HMCN1 HSPB6 HSPB7 IL33 INMT ITGA8 ITIH3 ITIH5 KCNA5 LAMA2 LBH LEFTY2 LGI3 MAMDC2 MAOB MFAP4 MGP MS4A2 MYH10 MYOCD NEGR1 NFASC OGN PCDHGC3 PEBP4 PKNOX2 PLAC9 PLSCR4 PODN PRDM6 PRELP PRG4 RAI2 ROBO2 RSPO2 RUNX1T1 SCN4B SESN1 SFTPC SGCA SGCG SLIT3 SORBS1 SPARCL1 SRPX SYNPO TBX2 TBX4 TBX5 TCF21 TGFBR2 TGFBR3 TMEM100 TMT1A TNXB

Column: Table5.XLSX-TCGA-turquoise
Caption: Click here for additional data file
Genes (1983): A4GALT AAAS AAK1 AAMP ABCA1 ABCA2 ABCA5 ABCA7 ABCB8 ABCC10 ABCD1 ABCF3 ABHD11 ABHD12 ABHD14A ABHD14B ABHD4 ABHD8 ABL2 ABT1 ABTB1 ACAA1 ACADS ACADVL ACAT2 ACBD4 ACD ACO2 ACOT7 ACOT8 ACTN4 ADAM10 ADAM15 ADCK1 ADCK2 ADCK5 ADISSP ADNP ADRM1 ADSL AFG2B AFMID AGPAT1 AGPAT2 AGRN AGTRAP AHCY AHDC1 AHI1 AHR AHSA1 AIFM1 AIP AIRIM AK1 AKAP11 AKAP8L AKR7A2 AKT1S1 AKT2 AKT3 ALDH16A1 ALDH4A1 ALG1 ALG12 ALG14 ALG3 ALKBH2 ALKBH4 ALKBH7 AMDHD2 ANAPC11 ANAPC2 ANGPTL1 ANGPTL3 ANKRD10 ANKRD13B ANKRD16 ANKRD28 ANKRD36 ANKRD39 ANKRD50 ANKRD9 ANKS3 AP1B1 AP1G2 AP1M2 AP1S1 AP2A1 AP2M1 AP2S1 AP4M1 APBB3 APEX2 APH1A APRT ARF5 ARFGAP1 ARFGEF1 ARFGEF2 ARFIP2 ARFRP1 ARHGAP1 ARHGAP12 ARHGAP23 ARHGAP27 ARHGAP4 ARHGAP5 ARHGDIA ARHGEF1 ARHGEF10L ARHGEF16 ARHGEF18 ARHGEF19 ARHGEF5 ARID2 ARID3B ARID5B ARL16 ARL2 ARL3 ARL5A ARL5B ARMC5 ARMC6 ARMC7 ARMCX6 ARPC1B ARRDC1 ARSA ARVCF ASB13 ASCC2 ASCC3 ASL ASMTL ASPSCR1 ATAD3A ATAD3B ATF2 ATF5 ATF6 ATF7IP ATG4B ATG4D ATN1 ATP11B ATP11C ATP13A1 ATP13A2 ATP13A3 ATP6V0B ATP6V0C ATP6V0D1 ATP6V1F ATXN1 ATXN7 ATXN7L2 AURKAIP1 AXIN1 B3GALT4 B3GALT6 B3GAT3 B4GALT2 B4GALT3 B4GALT7 BAD BAHD1 BAIAP2 BAK1 BANF1 BATF BAX BBC3 BBLN BBX BCAM BCAP31 BCAR1 BCAT2 BCKDHA BCKDK BCL2L1 BCL2L12 BCL3 BCL7C BCL9L BCORL1 BCR BIN1 BIN3 BLVRA BLVRB BMPR2 BNIP1 BOK BOLA1 BOLA3 BOP1 BRAF BRMS1 BRWD1 BSCL2 BSG BTAF1 BTBD1 BTBD6 BYSL C11orf24 C11orf65 C12orf57 C14orf119 C17orf75 C19orf25 C19orf33 C1QBP C1orf122 C1orf159 C1orf53 C20orf96 C21orf58 C21orf91 C3orf18 C6orf136 C8orf58 C9orf72 CA1 CAB39 CABLES2 CALM3 CALR CAMKK1 CAMTA2 CAPN1 CAPNS1 CAPZA1 CARD10 CARHSP1 CARM1 CASD1 CASKIN2 CASP9 CBL CBLB CBLC CBR4 CBX4 CBX5 CBX8 CBY1 CC2D1A CCDC12 CCDC18 CCDC22 CCDC24 CCDC51 CCDC57 CCDC6 CCDC66 CCDC7 CCDC71 CCDC77 CCDC9 CCHCR1 CCM2 CCNC CCNH CCNT1 CCS CD151 CD276 CD2AP CD320 CD46 CD63 CD81 CDC34 CDC42BPG CDC42EP1 CDC42EP2 CDC42EP5 CDC42SE2 CDK10 CDK2AP2 CDK4 CDK5 CDK5RAP3 CDKN2D CDR2L CENPB CEP164 CFAP68 CFLAR CHAC1 CHCHD1 CHCHD5 CHCHD6 CHERP CHID1 CHMP2A CHMP4B CHMP6 CHMP7 CHORDC1 CHPF CHRNB1 CHST12 CHTF18 CIAPIN1 CIB1 CIC CINP CITED4 CIZ1 CKB CLASP2 CLCN2 CLCN7 CLDN15 CLDN20 CLDN3 CLDN4 CLDN7 CLIC3 CLIC4 CLN3 CLN6 CLOCK CLPP CLPTM1 CLSTN3 CLTB CMTM6 CNFN CNKSR1 CNN2 CNNM3 CNOT12 CNOT3 CNTROB COL18A1 COMMD4 COMMD5 COMT COMTD1 COPE COQ3 COQ5 COQ9 CORO1B CORO7 COX17 COX4I1 COX5B COX6A1 COX6B1 COX7A2 COX7B COX8A COXFA4 CPEB4 CPNE2 CPSF1 CPSF4 CPSF6 CPT2 CRAT CRB3 CREB3 CREB3L4 CRELD1 CRELD2 CRIP1 CRIP2 CRLF3 CROCC CRTC1 CRTC2 CSK CSNK1G2 CSPP1 CST3 CTDSPL2 CTF1 CTSD CTXN1 CUEDC1 CUEDC2 CUL7 CUTA CXXC1 CYB561 CYB561D2 CYB5D2 CYB5R3 CYBA CYC1 D2HGDH DAB2IP DAPK3 DBNDD1 DBP DCPS DCTN3 DCTN4 DCXR DDA1 DDAH2 DDIT3 DDOST DDT DDX17 DDX27 DDX28 DDX41 DDX49 DDX51 DDX54 DEAF1 DECR2 DEDD2 DENND1B DENND1C DEXI DGCR2 DGCR8 DGKE DGKH DGKQ DHCR7 DHODH DHPS DHRS1 DHRS4L2 DHRS7B DHX34 DHX36 DHX37 DIP2B DMPK DMTF1 DMWD DMXL2 DNAJB2 DNAJC14 DNAJC3 DNAJC4 DNAL4 DNASE1L1 DNASE2 DNM2 DNPEP DOCK4 DOCK6 DOK1 DOLPP1 DOT1L DPAGT1 DPH2 DPM2 DPM3 DPP3 DPP7 DPP9 DR1 DRAP1 DRC4 DST DTX2 DTX3 DUS1L DUS3L DUSP23 DUSP7 DUSP8 DVL1 DVL2 DVL3 DYNC2I2 DYRK1B DYRK4 E4F1 EBNA1BP2 EBP ECH1 ECHS1 ECSIT EDEM1 EDEM3 EEA1 EEF1D EEF2 EEFSEC EFHD2 EFNA4 EGFL7 EHD1 EHD2 EHMT2 EIF2AK2 ELF1 ELK4 ELL2 ELMO3 ELOF1 ELOVL1 EMD EME2 EMG1 EML3 EML4 ENAH ENDOG ENTPD4 ENTPD6 EPN1 EPN3 EPOR EPS8L1 EPS8L2 ERAL1 ERCC1 ERCC2 ERF ERP29 ESRRA ETFB ETNK1 EVI5 EVI5L EVPL EXOSC4 EXOSC5 F12 FAAH FADD FADS3 FAH FAM3A FAM50A FAM50B FAM89B FAM91A1 FANCE FASN FASTK FAU FBL FBXL14 FBXL15 FBXL19 FBXL6 FBXL8 FBXO44 FBXO46 FBXO6 FBXW4 FBXW5 FBXW7 FBXW9 FCGRT FCHO1 FCHO2 FDPS FDXR FEM1B FES FGD4 FGD6 FIBP FIS1 FKBP2 FKBP8 FKBPL FLAD1 FLII FLOT1 FLOT2 FLYWCH1 FN3K FNDC3A FOXP1 FOXP4 FOXRED1 FPGS FRAT2 FRG1 FRK FRS3 FTSJ3 FUBP1 FUNDC2 FZD2 FZR1 G6PC3 GAA GAB1 GABARAP GADD45G GADD45GIP1 GALE GALK1 GALNS GAMT GAS2L1 GBA1 GCAT GCDH GCHFR GDAP2 GDI1 GDPD5 GEMIN4 GEMIN6 GFER GFUS GIPC1 GIT1 GLA GLI4 GLIS2 GMEB2 GMPPB GNA11 GNA13 GNAQ GNB1L GNB2 GNG12 GNPTG GOT2 GPAA1 GPATCH4 GPC1 GPKOW GPR108 GPR137 GPR18 GPR22 GPS1 GPS2 GPSM1 GPX1 GPX4 GRAMD1A GRB7 GRHPR GRINA GRK6 GRN GRWD1 GSK3A GSS GSTM4 GSTP1 GSTZ1 GTF2H4 GTF2H5 GTF2IRD1 GTF3C5 GTPBP3 GTPBP6 GUCY1A2 GUK1 GUSB GYS1 HACL2 HAGH HAGHL HAX1 HCFC1R1 HCFC2 HCN3 HDAC10 HDAC11 HDAC5 HDAC6 HDDC3 HDHD3 HECA HECTD1 HECTD3 HELB HEMK1 HES4 HES6 HGS HIF1A HIGD2A HINT2 HIP1R HIPK3 HIRA HIRIP3 HIVEP2 HMBOX1 HMBS HMG20B HMGCL HMOX2 HOMER3 HOOK2 HOOK3 HP1BP3 HPCAL1 HPS1 HPS6 HRAS HS1BP3 HS6ST1 HSCB HSD11B1L HSD17B8 HSD3B7 HSF1 HSF4 HSPB1 HSPBP1 HTRA2 HYAL2 HYAL3 HYI IBTK IDH2 IDH3G IDUA IER2 IER5L IFITM1 IFITM2 IFITM3 IFRD2 IFT140 IGHMBP2 IGSF8 IKBKG IL17RC IL6ST ILK IMPDH1 ING4 INPP5E INPPL1 INTS1 IPO13 IPO4 IQCE IQSEC2 IRAK1 IRF2BP1 IRF3 IRF7 ISG15 ISOC2 ISYNA1 ITGAV ITGB1BP1 ITPA ITPK1 ITPR2 JAG2 JMJD1C JMJD4 JMY JOSD2 JUNB JUND JUP KATNB1 KCNJ13 KCTD11 KCTD13 KCTD17 KCTD5 KEAP1 KHK KHSRP KIF22 KIFC2 KLC2 KLC4 KLF12 KLF16 KLHDC3 KLHDC4 KLHL17 KLHL24 KLHL25 KLHL26 KPNA5 KPTN KRT18 KRT8 KRTCAP2 KRTCAP3 KTI12 LAMA5 LCAT LCOR LDHD LDLRAP1 LENG1 LENG9 LGALS3BP LHPP LIG1 LIME1 LIMK1 LIN7B LLGL1 LLGL2 LMAN1 LMAN2 LMBR1 LMBRD2 LMNA LMTK3 LPIN3 LPP LRCH3 LRCH4 LRFN3 LRFN4 LRP3 LRP5 LRPAP1 LRRC14 LRRC19 LRRC20 LRRC45 LRRC56 LRRC58 LRRC61 LRRN3 LRRTM2 LSM1 LSM10 LSM2 LSM3 LSM4 LSM7 LSR LTBP3 LTBP4 LTBR LYST LZTR1 LZTS2 MAD1L1 MAD2L1BP MAD2L2 MAF1 MAFK MAGED2 MAGOH MAN1A2 MAN1B1 MAN2C1 MANEA MAP1LC3A MAP2K2 MAP2K3 MAP2K7 MAP3K1 MAP3K10 MAP3K6 MAP4K2 MAP4K3 MAPK11 MAPK3 MAPK8IP3 MAPRE3 MAST3 MAZ MBD3 MBD6 MBNL1 MBNL2 MBNL3 MBTD1 MCL1 MCOLN1 MCRS1 MDH2 MDK MEA1 MED18 MED19 MED25 MED31 MED9 MEF2A MEGF8 MEN1 MESP1 METRN METTL1 METTL2A METTL6 MGAT2 MGAT4B MGMT MGRN1 MGST2 MIB2 MIDN MIF MIF4GD MINK1 MKNK2 MKS1 MLF2 MLLT1 MMAB MMP15 MOCS3 MON1A MON2 MORC3 MPDU1 MPG MPI MPND MPST MRM1 MRPL11 MRPL12 MRPL14 MRPL16 MRPL2 MRPL20 MRPL21 MRPL23 MRPL24 MRPL28 MRPL34 MRPL36 MRPL38 MRPL4 MRPL40 MRPL41 MRPL43 MRPL48 MRPL49 MRPL51 MRPL52 MRPL54 MRPL55 MRPL9 MRPS12 MRPS15 MRPS18A MRPS18B MRPS2 MRPS21 MRPS23 MRPS24 MRPS26 MRPS33 MRPS34 MRPS7 MSRB2 MT1F MTA1 MTDH MTF2 MTFR1 MTG1 MTMR6 MTX1 MUTYH MVD MVK MVP MXD3 MXD4 MYBBP1A MYH14 MYL5 MYSM1 N4BP2 NAB1 NAB2 NADK NADSYN1 NAGLU NAGPA NANS NAPA NARF NAT9 NCDN NCKIPSD NCOA2 NCOA3 NCOA4 NCOR2 NDUFA11 NDUFA13 NDUFA3 NDUFA7 NDUFA9 NDUFAF1 NDUFB10 NDUFB11 NDUFB2 NDUFB3 NDUFB6 NDUFB7 NDUFC2 NDUFS2 NDUFS5 NDUFS6 NDUFS7 NDUFS8 NDUFV1 NEIL2 NEK7 NEK8 NENF NEU1 NEURL2 NFIB NFKB2 NFKBIB NFKBIL1 NGDN NHERF2 NHLRC2 NHSL3 NINJ1 NIPBL NIT1 NKTR NLE1 NMB NME1 NME3 NME4 NOC2L NOC4L NOL12 NOL3 NOL6 NOSIP NOTCH2 NOXA1 NPDC1 NPEPL1 NPM3 NQO2 NR1D1 NR1D2 NR1H2 NR2C2 NR2F6 NR3C1 NRAS NRIP1 NSDHL NSMCE1 NSUN3 NSUN5 NT5C NT5C2 NT5DC2 NT5M NTHL1 NUBP1 NUBP2 NUCB1 NUCKS1 NUDC NUDT14 NUDT16L1 NUDT17 NUDT18 NUDT2 NUDT22 NUDT8 NUMA1 NUMBL NUTF2 OBSL1 ODF2 OGFR OGT OPLAH ORMDL2 OSBPL5 OSBPL7 OSBPL8 OTUB1 OXR1 OXSM P4HB PACS1 PACS2 PACSIN3 PAF1 PAFAH1B3 PAK2 PAK4 PALM PALS1 PANK4 PAOX PAQR4 PAQR7 PARD6A PARP10 PARP3 PARP4 PARP8 PARS2 PATZ1 PBOV1 PBX4 PC PCBD1 PCBP4 PCGF2 PCGF5 PCK2 PCMTD1 PCSK4 PCYT2 PDAP1 PDCD6 PDE4A PDE5A PDK2 PDLIM5 PDRG1 PDZD8 PELI3 PELP1 PEMT PEPD PES1 PEX11G PEX14 PEX16 PEX5 PEX6 PFAS PFDN2 PFDN6 PFKL PGAP1 PGLS PHACTR2 PHB1 PHB2 PHC3 PHF1 PHF23 PHF5A PHKG2 PHLDA2 PHLDA3 PHLDB3 PHOSPHO2 PHPT1 PIAS4 PICK1 PIGO PIGQ PIGT PIGV PIK3C3 PIK3CA PIK3CB PIK3R1 PIM3 PIN1 PIN4 PINK1 PIP5K1C PIP5KL1 PITPNM1 PKD1 PKN1 PKN2 PKN3 PKP3 PLA2G6 PLCB3 PLCD1 PLD2 PLD3 PLEKHA3 PLEKHA4 PLEKHF1 PLEKHG5 PLEKHH2 PLEKHH3 PLEKHJ1 PLEKHM1 PLEKHM2 PLEKHN1 PLK3 PLOD1 PLOD3 PLXNA1 PLXNA3 PMF1 PMM1 PMPCA PMVK PNKD PNKP PNPLA2 PNPLA4 PNRC1 POLD1 POLD4 POLDIP2 POLE4 POLM POLR1C POLR1H POLR2I POLR2J POLR2L POLR3GL POLR3K POLRMT POMGNT1 POMT2 POP5 POP7 POR PORCN POU2F1 PPAN PPARD PPFIA3 PPIB PPIH PPOX PPP1CA PPP1R12A PPP1R12C PPP1R13L PPP1R14A PPP1R15A PPP1R16A PPP1R9B PPP2R3B PPP2R5B PPP3CA PPP5C PQBP1 PRAF2 PRCC PRDX2 PRDX5 PRELID1 PRKAA1 PRKAR1A PRKAR1B PRKCSH PRKD2 PRKD3 PRKRIP1 PRMT1 PRMT2IP PRPF31 PRR3 PRR5 PRR7 PRRG2 PRSS8 PSD PSEN2 PSENEN PSMB3 PSMB5 PSMB6 PSMC3 PSMC4 PSMD13 PSMD3 PSMD8 PSMD9 PTDSS2 PTEN PTGES2 PTMS PTOV1 PTPN12 PTPN23 PTPN4 PUS1 PUS7L PUSL1 PXMP2 PXN PYCR1 PYCR2 PYGO2 QKI QPCTL QSER1 QTGAL QTRT1 R3HCC1 RAB11B RAB11FIP2 RAB11FIP3 RAB11FIP5 RAB13 RAB17 RAB1B RAB24 RAB25 RAB34 RAB3A RAB3IL1 RAB40C RABAC1 RABEP2 RABEPK RABGAP1L RABGGTA RAC3 RAD9A RAI1 RALGPS2 RAMP1 RANGAP1 RARA RARG RASA2 RASAL2 RASSF7 RAVER1 RB1 RB1CC1 RBAK RBCK1 RBM10 RBM15B RBM33 RBM38 RBM39 RBM41 RCCD1 RCE1 RCN3 RCOR3 RDH13 REEP4 REEP6 REL RELA RELB REXO1 REXO4 RFNG RFX1 RFXANK RGL3 RGS14 RHBDD2 RHBDD3 RHBDF1 RHBDF2 RHBDL1 RHOC RHOD RHOT2 RHPN1 RICTOR RILP RIN1 RLF RNF113A RNF126 RNF167 RNF168 RNF187 RNF25 RNF31 RNF44 RNF5 RNH1 RNPEPL1 ROM1 RORA RPAP1 RPL13 RPL13A RPL14 RPL18 RPL26L1 RPL27A RPL28 RPL29 RPL35 RPL36 RPL41 RPL8 RPLP0 RPLP1 RPP25 RPP40 RPS14 RPS15 RPS16 RPS19 RPS19BP1 RPS2 RPS26 RPS28 RPS5 RPS6KA1 RPS6KA3 RPS6KA4 RPS6KB2 RPS9 RPSA RPUSD1 RPUSD2 RPUSD3 RRAS RRS1 RSAD1 RSBN1L RTKN RTN2 RTN4IP1 RTN4R RUFY3 RUNX1 RUSC1 RUSC2 RUVBL2 RXRA S100A13 SAC3D1 SACK1G SACS SAMD1 SAMD10 SAMD12 SAMD4B SARS2 SART1 SAT2 SBF1 SBNO1 SCAMP1 SCAMP2 SCAMP3 SCAMP4 SCAND1 SCAP SCARB2 SCNM1 SCNN1D SCRG1 SCRIB SCRN2 SCYL1 SDF2L1 SDF4 SDSL SEC24A SEL1L SEMA3F SEMA4C SENP3 SENP5 SERF2 SERINC1 SERINC5 SERTAD1 SERTAD3 SETD1A SF3A2 SF3B4 SF3B5 SFN SFPQ SFT2D2 SFXN4 SFXN5 SGSH SGTA SH2B1 SH2D3A SH3BGR SH3BP1 SH3BP5L SH3D19 SH3GL1 SH3GLB2 SH3TC1 SHARPIN SHB SHC2 SHKBP1 SHOC2 SHPRH SIGIRR SIL1 SIN3B SIPA1 SIPA1L3 SIRT2 SIRT7 SIX5 SKIL SLC10A3 SLC12A9 SLC16A13 SLC16A3 SLC19A1 SLC1A5 SLC25A1 SLC25A10 SLC25A11 SLC25A22 SLC25A23 SLC25A35 SLC25A36 SLC25A4 SLC25A42 SLC25A45 SLC26A11 SLC26A6 SLC27A4 SLC27A5 SLC29A2 SLC2A4RG SLC2A8 SLC30A1 SLC30A4 SLC33A2 SLC35A2 SLC35B2 SLC35C1 SLC35E4 SLC35F5 SLC37A4 SLC38A12 SLC38A2 SLC39A13 SLC39A3 SLC39A4 SLC39A7 SLC41A3 SLC43A2 SLC44A2 SLC4A2 SLC4A7 SLC5A3 SLC61A1 SLC67A1 SLC6A9 SLC9A1 SLFN5 SMARCA4 SMARCAD1 SMARCB1 SMARCD2 SMG5 SMPD1 SMPD2 SMPDL3B SMTN SMUG1 SMYD5 SNAPC2 SNAPC4 SNRPA SNRPB SNRPC SNRPD2 SNRPD3 SNTA1 SNX13 SNX8 SOD3 SORBS3 SOS2 SOX12 SP1 SP2 SP4 SPAG7 SPAG9 SPATA2 SPATA20 SPCS1 SPCS3 SPHK2 SPINT2 SPINT4 SPPL2B SPR SPRED1 SPRYD3 SPSB2 SPTBN2 SRC SREBF1 SRM SSBP4 SSH3 SSNA1 SSR2 SSR4 ST14 ST6GALNAC4 ST6GALNAC6 STAG1 STAP2 STARD10 STARD3 STAU2 STK11 STK11IP STK17B STK32C STK4 STOML1 STRN STRN3 STRN4 STT3B STUB1 STX10 STXBP2 STXBP3 STXBP5 STYXL1 SUOX SUPT5H SURF1 SURF2 SURF6 SYMPK SYNGAP1 SYNGR2 SYTL1 SYVN1 TACC1 TAF1C TAF6 TAF6L TAF9B TARBP2 TAS2R14 TAS2R4 TAS2R43 TBC1D10A TBC1D10B TBC1D17 TBC1D19 TBC1D22A TBC1D23 TBC1D5 TBC1D9B TBCC TBCD TBKBP1 TBL2 TBL3 TCEA2 TCF3 TCIRG1 TCP11L2 TEAD1 TEAD3 TESK1 TEX264 TFEB TFPT TGFBR1 THAP4 THAP7 THAP8 THG1L THOP1 THRA THTPA THYN1 TICAM1 TIGD5 TIMM10 TIMM17B TIMM44 TIMM50 TIMM8B TIPE1 TJP3 TKT TLCD1 TLE2 TLE3 TLE6 TM2D2 TM7SF2 TM9SF1 TMC4 TMC6 TMCO4 TMCO6 TMED1 TMED10 TMED3 TMED7 TMED9 TMEM101 TMEM102 TMEM106B TMEM109 TMEM11 TMEM115 TMEM123 TMEM129 TMEM134 TMEM18 TMEM186 TMEM25 TMEM33 TMEM39B TMEM42 TMEM52 TMEM53 TMEM54 TMEM79 TMEM81 TMEM86B TMEM87B TMEM88 TMEM9 TMEM91 TMF1 TMOD3 TMTC3 TNFRSF18 TNFRSF1A TNFRSF4 TNIP2 TNK1 TNK2 TNKS TOLLIP TOM1 TOMM22 TOMM34 TOMM40L TOP1MT TOR1AIP2 TOR2A TP53I11 TP53I13 TP53INP1 TRADD TRAF2 TRAF4 TRAF7 TRAP1 TRAPPC1 TRAPPC6A TRIM11 TRIM13 TRIM28 TRIM41 TRIM47 TRIM65 TRIOBP TRIP10 TRIP6 TRMT1 TRMU TRPM4 TRPM7 TRPS1 TRPT1 TRUB2 TSC22D4 TSEN34 TSEN54 TSFM TSLIG3C TSNARE1 TSPAN17 TSPAN31 TSPAN4 TSPAN9 TSPO TSSC4 TTC14 TTC17 TTC3 TTC7A TTLL1 TTLL12 TTN TTYH3 TUBG1 TUBG2 TUSC2 TXN2 TXNL4B TXNRD2 TYK2 TYSND1 U2AF1L4 UBA52 UBE2O UBE2W UBIAD1 UBL4A UBL7 UBQLN4 UBR1 UBTD1 UCKL1 UCN UGCG UHMK1 ULK1 ULK3 UNC119 UNC93B1 UQCRC1 UROD USF1 USP11 USP21 USP25 USP35 USP45 USP5 USP53 UXT VAMP8 VASP VAT1 VKORC1 VMO1 VPS18 VPS25 VPS28 VPS36 VPS37D VPS72 VWA1 WASL WBP2 WDR13 WDR18 WDR24 WDR54 WDR6 WDR74 WDR81 WFS1 XAB2 XRCC1 XRCC3 YIF1A YIF1B YIPF2 YOD1 YPEL3 ZBTB11 ZBTB12 ZBTB17 ZBTB20 ZBTB25 ZBTB37 ZBTB38 ZBTB41 ZBTB7B ZC3H3 ZC3H6 ZC3H7B ZCCHC3 ZDHHC1 ZDHHC12 ZDHHC17 ZDHHC18 ZDHHC20 ZDHHC21 ZDHHC24 ZDHHC8 ZFAND2B ZFP64 ZFPL1 ZFTRAF1 ZFX ZFYVE19 ZFYVE21 ZFYVE28 ZGPAT ZHX1 ZMAT3 ZMAT5 ZMIZ2 ZMYM1 ZMYM2 ZMYND19 ZNF12 ZNF121 ZNF124 ZNF141 ZNF154 ZNF205 ZNF212 ZNF219 ZNF232 ZNF24 ZNF248 ZNF254 ZNF264 ZNF267 ZNF276 ZNF282 ZNF283 ZNF292 ZNF319 ZNF32 ZNF335 ZNF33A ZNF34 ZNF341 ZNF358 ZNF384 ZNF408 ZNF414 ZNF431 ZNF444 ZNF460 ZNF467 ZNF483 ZNF484 ZNF493 ZNF507 ZNF511 ZNF513 ZNF517 ZNF524 ZNF526 ZNF562 ZNF573 ZNF574 ZNF576 ZNF579 ZNF581 ZNF586 ZNF587 ZNF593 ZNF598 ZNF611 ZNF622 ZNF628 ZNF653 ZNF655 ZNF672 ZNF680 ZNF687 ZNF691 ZNF692 ZNF696 ZNF707 ZNF708 ZNF71 ZNF721 ZNF76 ZNF805 ZNF91 ZNHIT1 ZNHIT2 ZNRF1 ZNRF2 ZSWIM4
